Paper: PMC11424452
Gene lists read by software from the paper's tables and supplementary files (Rummagene). Names were converted to human gene symbols, whatever the organism studied; row order is not kept.

Column: Table1.xlsx-Sheet1-Cytotoxicity
Genes (12): CST7, CTSW, GNLY, GZMA, GZMB, GZMH, IFNG, KLRB1, KLRD1, KLRK1, NKG7, PRF1

Column: Table1.xlsx-Sheet1-GOBP_LYMPHOCYTE_MIGRATION
Genes (121): ABL1, ABL2, ADAM10, ADAM17, ADAM8, ADTRP, AIF1, AIRE, AKT1, APOD, APP, ARTN, CCL1, CCL11, CCL13, CCL14, CCL15, CCL16, CCL17, CCL18, CCL19, CCL2, CCL20, CCL21, CCL22, CCL23, CCL24, CCL25, CCL26, CCL3, CCL3L1, CCL3L3, CCL4, CCL5, CCL7, CCL8, CCR2, CCR6, CCR7, CD200, CD200R1, CD99, CD99L2, CH25H, CKLF, CORO1A, CRK, CRKL, CRTAM, CX3CL1, CXCL10, CXCL11, CXCL12, CXCL13, CXCL16, CYP7B1, DEFA1, DEFA1B, DOCK8, ECM1, EXT1, F11R, FADD, FUT4, FUT7, GAS6, GATA3, GBA1, GCSAM, GCSAML, GPR15, GPR15LG, GPR183, HSD3B7, IL27RA, ITGA4, ITGAL, ITGB3, ITGB7, JAM2, KLRC4-KLRK1, KLRK1, LRCH1, MADCAM1, MIA3, MSMP, MSN, MYO1G, NEDD9, OXSR1, PADI2, PIK3CD, PIK3CG, PLEC, PTK2B, PYCARD, RET, RHOA, RIPK3, RIPOR2, S100A7, S1PR1, SAA1, SELENOK, SLC12A2, SLC8B1, SPN, SPNS2, STK10, STK39, TBX21, TMEM102, TNFRSF14, TNFSF14, WASL, WNK1, WNT5A, XCL1, XCL2, XG, ZAP70

Column: Table1.xlsx-Sheet1-GOBP_MONONUCLEAR_CELL_MIGRATION
Genes (202): ABL1, ABL2, ADAM10, ADAM17, ADAM8, ADTRP, AGER, AIF1, AIRE, AKIRIN1, AKT1, ALOX5, ANO6, ANXA1, APOD, APP, ARHGEF5, ARTN, ASB2, BMP5, C1QBP, C3AR1, C5AR1, CALCA, CALR, CCL1, CCL11, CCL13, CCL14, CCL15, CCL16, CCL17, CCL18, CCL19, CCL2, CCL20, CCL21, CCL22, CCL23, CCL24, CCL25, CCL26, CCL3, CCL3L1, CCL3L3, CCL4, CCL5, CCL7, CCL8, CCN3, CCR1, CCR2, CCR5, CCR6, CCR7, CD200, CD200R1, CD47, CD99, CD99L2, CDC42, CH25H, CKLF, CMKLR1, CORO1A, CREB3, CRK, CRKL, CRTAM, CSF1, CSF1R, CTSG, CX3CL1, CX3CR1, CXCL10, CXCL11, CXCL12, CXCL13, CXCL16, CXCL17, CXCR1, CXCR2, CXCR4, CYP7B1, DEFA1, DEFA1B, DEFB104A, DEFB104B, DEFB124, DOCK8, DUSP1, ECM1, EPS8, EXT1, F11R, FADD, FLT1, FOLR2, FPR2, FUT4, FUT7, GAS6, GATA3, GBA1, GCSAM, GCSAML, GPR15, GPR15LG, GPR183, GREM1, HMGB1, HSD3B7, IL12A, IL27RA, IL34, IL4, IL6, IL6R, ITGA4, ITGAL, ITGB3, ITGB7, JAM2, JAML, KLRC4-KLRK1, KLRK1, LGALS3, LGALS9, LGMN, LRCH1, LYN, MADCAM1, MAPK1, MAPK3, MDK, MIA3, MICOS10-NBL1, MOSPD2, MSMP, MSN, MSTN, MYO1G, NBL1, NEDD9, NLRP12, OXSR1, PADI2, PDGFB, PDGFD, PECAM1, PIK3CD, PIK3CG, PLA2G7, PLCB1, PLEC, PTK2, PTK2B, PTPRO, PYCARD, RARRES2, RET, RHOA, RIPK3, RIPOR2, RPS19, S100A12, S100A14, S100A7, S1PR1, SAA1, SELENOK, SERPINE1, SIRPA, SLAMF1, SLAMF8, SLC12A2, SLC8B1, SLIT2, SPI1, SPN, SPNS2, STK10, STK39, TBX21, THBS1, TMEM102, TNF, TNFRSF11A, TNFRSF14, TNFSF11, TNFSF14, TNFSF18, TRPM2, TRPM4, TRPV4, WASL, WNK1, WNT5A, XCL1, XCL2, XG, ZAP70

Column: Table1.xlsx-Sheet1-GOBP_MYELOID_LEUKOCYTE_CYTOKINE_PRODUCTION
Genes (52): ACP5, AXL, BCL10, BCL6, CAMK4, CARD9, CD36, CD74, CUEDC2, DDX1, DDX21, DHX36, EPX, GPRC5B, HLA-G, HMOX1, IRAK3, KIT, LAPTM5, LILRB1, LITAF, MAPKAPK2, MAVS, MIF, MYD88, NLRX1, NOD1, NOD2, NR4A3, P2RX7, PANX1, PLCG2, PRG2, PYCARD, RABGEF1, RIGI, RIPK2, SEMA7A, SIRT1, SPON2, SYK, TGFB1, TGFB2, TGFB3, TICAM1, TICAM2, TLR3, TLR4, TLR7, TWIST1, UBE2J1, WNT5A

Column: Table1.xlsx-Sheet1-GOBP_NEGATIVE_REGULATION_OF_IMMUNE_RESPONSE
Genes (185): A2M, ACOD1, ADAR, AHR, ALOX15, AMBP, ANXA1, ARG1, ARG2, ARRB2, ATG12, ATG5, BANF1, BCL6, BCR, C4BPA, C4BPB, CACTIN, CCR2, CD160, CD300A, CD46, CD55, CD59, CD84, CD96, CEACAM1, CLEC12B, CLEC4G, CNOT7, COL3A1, CR1, CR1L, CR2, CRK, CTLA4, DCST1, DHX58, DRD2, DUSP10, DUSP22, ENPP3, FAM3A, FCGR2B, FCRLB, FER, FGL2, FGR, FOXF1, FOXJ1, FOXP3, FURIN, FYN, GFER, GPR17, GPX1, GRN, HAVCR2, HCK, HFE, HLA-A, HLA-B, HLA-DRB1, HLA-E, HLA-F, HLA-G, HLX, HMOX1, IFI16, IFNA2, IFNB1, IFNL1, IL10, IL12B, IL13RA2, IL2, IL20RB, IL27RA, IL33, IL33R, IL4, IL4I1, IL4R, IL7R, INPP5D, INS, IRAK3, ISG15, JAK3, KIR2DL4, KLRC1, KLRD1, LGALS3, LGALS9, LILRB1, LILRB4, LOXL3, LYAR, LYN, MAPK14, METTL3, MICA, MKRN2, MMP12, MUL1, NCKAP1L, NDFIP1, NLRC3, NLRC5, NLRP6, NLRX1, NMI, NOD2, NPY, NPY5R, NR1H2, NR1H3, OAS1, OAS3, OTOP1, PARP1, PARP14, PARP3, PDCD1, PGLYRP1, PGLYRP2, PGLYRP3, PLCG1, PLK2, PPARG, PPP3CB, PSMA1, PSMB4, PTPN2, PTPN6, PTPRC, RABGEF1, RC3H1, RC3H2, RHBDF2, RPS19, SAMHD1, SAMSN1, SELENOS, SERPINB4, SERPINB9, SERPING1, SLAMF1, SLAMF8, SMAD7, SMCR8, SOCS5, SPI1, SPINK5, SRC, STAT2, STAT6, SUSD4, SVEP1, SYK, TBX21, TGFB1, THOC1, TNFAIP3, TNFRSF14, TNFSF18, TNFSF4, TRAFD1, TREM2, TREX1, TRIM21, TRIM27, TTLL12, TYRO3, USP15, USP18, VSIG4, WDR41, XCL1, YES1, YTHDF2, YTHDF3, ZBTB7B, ZC3H12A, ZDHHC18

Column: Table1.xlsx-Sheet1-GOBP_NEGATIVE_REGULATION_OF_IMMUNE_SYSTEM_PROCESS
Genes (463): A2M, ACOD1, ACP5, ADA, ADAR, ADGRF5, ADIPOQ, ADORA1, ADORA2A, ADTRP, AHR, AKT1, ALOX15, AMBP, ANGPT1, ANXA1, APCS, APOA1, APOA2, APOD, APPL1, ARG1, ARG2, ARRB2, ATG12, ATG5, ATM, AXL, BANF1, BANK1, BCL6, BCR, BMP4, BMP5, BPI, BPIFB1, BST2, BTK, BTN2A2, C1QBP, C1QC, C4BPA, C4BPB, C5, C5AR2, CACTIN, CARTPT, CASP3, CBFB, CBLB, CCL2, CCL21, CCL25, CCL28, CCL3, CCN3, CCR2, CD160, CD200, CD200R1, CD22, CD274, CD300A, CD300LF, CD33, CD46, CD47, CD55, CD59, CD68, CD74, CD80, CD84, CD86, CD96, CDK6, CEACAM1, CEBPA, CEBPB, CLDN18, CLEC12B, CLEC4G, CLNK, CNN2, CNOT7, CNR1, CNR2, COL3A1, CR1, CR1L, CR2, CRK, CRTAM, CST7, CTLA4, CTNNB1, CTSG, CUEDC2, CUL4A, CX3CL1, CX3CR1, CXCL12, CYP19A1, DAB2IP, DCST1, DDT, DGKZ, DHX58, DLG1, DLG5, DLL1, DPP4, DRD2, DTX1, DUSP1, DUSP10, DUSP22, DUSP3, ELF1, EMILIN1, ENPP3, EPX, ERBB2, ERBIN, EZR, F2RL1, FADD, FAM3A, FBN1, FBXO7, FBXW7, FCGR2B, FCRL3, FCRLB, FER, FGL1, FGL2, FGR, FN1, FOXF1, FOXJ1, FOXP3, FSTL3, FURIN, FYN, GAL, GATA2, GBP1, GCSAM, GFER, GLI3, GLMN, GPAM, GPATCH3, GPER1, GPNMB, GPR108, GPR137, GPR137B, GPR17, GPR18, GPR55, GPR68, GPS2, GPX1, GRAMD4, GREM1, GRN, HAVCR2, HCK, HFE, HLA-A, HLA-B, HLA-DOA, HLA-DOB, HLA-DRB1, HLA-E, HLA-F, HLA-G, HLX, HMGB1, HMGB3, HMOX1, HOXA7, HSPA9, IAPP, ID2, IDO1, IFI16, IFNA2, IFNB1, IFNL1, IHH, IL10, IL12B, IL13RA2, IL17D, IL2, IL20RB, IL27RA, IL2RA, IL31RA, IL33, IL33R, IL4, IL4I1, IL4R, IL7R, ILDR2, INHA, INHBA, INPP5D, INS, IRAK3, IRF1, IRF4, ISG15, ITCH, JAK3, KIR2DL4, KITLG, KLRC1, KLRC4-KLRK1, KLRD1, KLRK1, LAG3, LAPTM5, LAX1, LDLR, LGALS3, LGALS9, LGALS9B, LGALS9C, LGR4, LILRA2, LILRA4, LILRB1, LILRB2, LILRB3, LILRB4, LOXL3, LPXN, LRCH1, LRFN5, LRRC14, LRRC17, LRRC32, LST1, LTF, LYAR, LYN, MAD1L1, MAFB, MAPK14, MARCHF7, MDK, MERTK, METTL3, MFHAS1, MIA3, MICA, MICOS10-NBL1, MIF, MILR1, MKRN2, MMP12, MMP28, MNDA, MUL1, MYC, NBL1, NCKAP1L, NDFIP1, NF1, NFKBIL1, NLRC3, NLRC5, NLRP2B, NLRP6, NLRX1, NMI, NOD2, NPLOC4, NPY, NPY5R, NR1D1, NR1H2, NR1H3, NRARP, OAS1, OAS3, OTOP1, OTUD4, PADI2, PAG1, PARP1, PARP14, PARP3, PAWR, PDCD1, PDCD1LG2, PDE5A, PDPK1, PELI1, PGLYRP1, PGLYRP2, PGLYRP3, PHPT1, PIAS3, PIBF1, PIK3R1, PKN1, PLA2G2A, PLA2G2D, PLA2G2E, PLA2G2F, PLA2G5, PLCB1, PLCG1, PLCL2, PLK2, PPARG, PPP3CB, PRDX2, PRG2, PRKAR1A, PRNP, PSMA1, PSMB4, PTGER4, PTPN2, PTPN22, PTPN6, PTPRC, PTPRJ, PTPRS, PVRIG, RAB7B, RABGEF1, RAG2, RARA, RASSF5, RC3H1, RC3H2, RHBDD3, RHBDF2, RIN3, RIOK3, RIPOR2, RNF125, RPS19, RUNX1, RUNX3, SAMHD1, SAMSN1, SARM1, SCGB1A1, SCRIB, SDC4, SEC14L1, SELENOS, SERPINB4, SERPINB9, SERPING1, SFRP1, SFTPD, SH2D1A, SHH, SLA2, SLAMF1, SLAMF8, SLC4A2, SLIT2, SMAD7, SMCR8, SMPDL3B, SNAI2, SOCS1, SOCS5, SOCS6, SOX11, SOX9, SPI1, SPINK5, SPN, SRC, STAP1, STAT2, STAT6, SUSD4, SVEP1, SYK, SYT11, TAFA3, TAPBPL, TARM1, TBC1D10C, TBX21, TCTA, TGFB1, TGFB2, TGFB3, THBS1, THOC1, THY1, TIGIT, TIPE2, TKFC, TLR3, TLR4, TLR6, TLR9, TMBIM6, TMEM131L, TMEM176B, TMEM178A, TNF, TNFAIP3, TNFAIP6, TNFRSF11B, TNFRSF13B, TNFRSF14, TNFRSF21, TNFSF18, TNFSF4, TOB2, TRAFD1, TREM2, TREX1, TRIB1, TRIM21, TRIM27, TSC22D3, TSPAN32, TSPAN6, TTLL12, TWIST1, TWSG1, TYRO3, TYROBP, UBASH3A, UBASH3B, UBQLN1, UFD1, USP15, USP18, VSIG4, VSIR, VTCN1, WASL, WDR41, XCL1, YES1, YTHDF2, YTHDF3, ZBTB46, ZBTB7B, ZC3H12A, ZC3H8, ZDHHC18, ZFPM1, ZNF675, ZPBP2

Column: Table1.xlsx-Sheet1-GOBP_NEGATIVE_REGULATION_OF_IMMUNE_EFFECTOR_PROCESS
Genes (122): A2M, ACP5, AHR, ANGPT1, ANXA1, APOA1, APOA2, APPL1, ARG1, ARRB2, AXL, BCL6, BCR, BST2, C4BPA, C4BPB, CCR2, CD22, CD300A, CD46, CD47, CD55, CD59, CD84, CD96, CEACAM1, CLEC12B, CLEC4G, CR1, CR1L, CR2, CRK, CUEDC2, CX3CR1, DUSP10, DUSP22, ENPP3, EPX, FCGR2B, FCRL3, FER, FGL2, FOXF1, FOXJ1, FOXP3, GFER, GRN, HAVCR2, HFE, HLA-A, HLA-B, HLA-E, HLA-F, HLA-G, HLX, HMOX1, IFNA2, IFNB1, IFNL1, IL10, IL13RA2, IL2, IL20RB, IL33, IL4, IL4I1, IL4R, IL7R, INS, IRAK3, JAK3, KIR2DL4, KLRC1, KLRD1, LGALS3, LGALS9, LILRB1, LILRB4, LOXL3, MICA, NCKAP1L, NDFIP1, NLRX1, NOD2, PARP3, PGLYRP1, PGLYRP2, PGLYRP3, PPP3CB, PRG2, PTPN6, PTPRC, RABGEF1, RC3H1, RC3H2, RPS19, SERPINB4, SERPINB9, SERPING1, SLAMF1, SLAMF8, SMAD7, SOCS5, SPI1, SPINK5, SUSD4, SVEP1, TBX21, TGFB1, TGFB2, TGFB3, THOC1, TMBIM6, TNF, TNFSF18, TNFSF4, TWIST1, VSIG4, XCL1, ZBTB7B, ZC3H12A, ZPBP2

Column: Table1.xlsx-Sheet1-MDSC_genes
Genes (25): ANXA1, ARG1, ARG2, CD84, CSF1, CXCL1, CXCL2, CXCL8, CXCR1, CXCR2, IL1B, IL4R, IL6, IRF1, LILRA3, OLR1, PTGS2, S100A8, S100A9, STAT1, STAT3, STAT6, TGFB1, TREM1, VEGFA
